Paper: PMC8724249
Gene lists read by software from the paper's tables and supplementary files (Rummagene). Names were converted to human gene symbols, whatever the organism studied; row order is not kept.

Column: fimmu-12-742080.nxml--Variable
Caption: Among these patients, 70.8% (n = 17) clinically responded to IFX treatment by week **6**  The intensity of the staining of IFX efficacy-predicting proteins in colonic biopsies from UC patientsCDX2RespondersNon-respondersHSD11B2CHP2RANKNOX4VDR
Genes (6): CDX2, CHP2, HSD11B2, NOX4, TNFRSF11A, VDR
